Paper: PMC7321036 (part 1 of 2)
Gene lists read by software from the paper's tables and supplementary files (Rummagene). Names were converted to human gene symbols, whatever the organism studied; row order is not kept.

Column: mmc6.xlsx-TFsActivity_Barplots-GeneID; mmc6.xlsx-TFsActivity_Heatmap-TF
Caption: al., 2010. Analysis of estimated transcription factor activity from gene expression data (STAR Methods; **Table S6**)  Table S6 Predicted Transcription Factor Activities, Related to Figure 6Full results of computed transcription factor activities from RNA-seq analysis of SARS-CoV-2 infected human lung cell lines (GSE147507) (Blanco-Melo et al. 2020) using DoRothEA (Garcia-Alonso et al. 2019). Gene symbols, NES scores, and cell lines are depicted
Genes (292): AHR, AR, ARID1A, ARID1B, ARID2, ARID3A, ARNT, ASCL1, ATF1, ATF2, ATF3, ATF4, ATF6, ATF7, BACH1, BACH2, BATF, BCL11A, BCL3, BCL6, BHLHE22, BHLHE40, BMAL1, CDX2, CEBPA, CEBPB, CEBPD, CEBPG, CLOCK, CREB1, CREB3, CREB3L1, CREM, CTCF, CTCFL, CUX1, DNMT3B, DUX4, E2F1, E2F2, E2F3, E2F4, E2F5, E2F6, E2F7, EBF1, EGR1, EHF, ELF1, ELF3, ELF5, ELK1, ELK4, EOMES, EPAS1, ERG, ESR1, ESR2, ESRRA, ETS1, ETS2, ETV1, ETV4, FLI1, FOS, FOSL1, FOSL2, FOXA1, FOXA2, FOXJ2, FOXK2, FOXL2, FOXM1, FOXO1, FOXO3, FOXO4, FOXP1, FOXP2, GABPA, GATA1, GATA2, GATA3, GATA4, GATA6, GATAD1, GFI1B, GLI2, GRHL2, HBP1, HHEX, HIF1A, HINFP, HMBOX1, HNF1A, HNF1B, HNF4A, HNF4G, HOXA9, HOXB13, HSF1, IKZF1, IRF1, IRF2, IRF3, IRF4, IRF9, JUN, JUNB, JUND, KDM5B, KLF1, KLF13, KLF3, KLF4, KLF5, KLF6, KLF9, KMT2A, LEF1, LHX2, LYL1, MAF, MAFB, MAFF, MAFG, MAFK, MAX, MAZ, MBD1, MEF2A, MEF2B, MEF2C, MEIS1, MEIS2, MIER1, MITF, MNT, MTA1, MTA2, MTA3, MXI1, MYB, MYBL2, MYC, MYCN, MYOD1, NANOG, NCOA1, NCOA2, NCOA3, NCOR1, NCOR2, NEUROD1, NFATC1, NFATC2, NFE2, NFE2L1, NFE2L2, NFIC, NFKB1, NFKB2, NFYA, NFYB, NONO, NR1H2, NR1H3, NR2C2, NR2F1, NR2F2, NR2F6, NR3C1, NR4A1, NR5A1, NR5A2, NRF1, ONECUT1, OTX2, PAX5, PAX6, PAX8, PBX2, PBX3, PDX1, PGR, PKNOX1, POU2F1, POU2F2, POU4F2, POU5F1, PPARA, PPARG, PRDM1, PRDM14, PROX1, RARA, RBPJ, RCOR1, REL, RELA, RELB, REST, RFX1, RFX2, RFX5, RFXANK, RFXAP, RUNX1, RUNX2, RUNX3, RXRA, SIX2, SIX5, SMAD1, SMAD2, SMAD3, SMAD4, SMAD5, SMARCC2, SNAI2, SNAPC4, SOX10, SOX11, SOX13, SOX2, SOX6, SOX9, SP1, SP2, SP3, SP4, SPI1, SPIB, SREBF1, SREBF2, SRF, SSRP1, STAT1, STAT2, STAT3, STAT4, STAT5A, STAT5B, STAT6, TAF1, TAL1, TBP, TBX21, TBXT, TCF12, TCF25, TCF3, TCF4, TCF7, TCF7L2, TEAD1, TEAD2, TEAD4, TFAP2A, TFAP2C, TFAP4, TFDP1, TGIF2, THAP1, THAP11, TP53, TP63, TP73, TWIST1, UBTF, USF1, USF2, VDR, WT1, XBP1, YY1, ZBED1, ZBTB11, ZBTB33, ZBTB7A, ZEB1, ZEB2, ZFX, ZKSCAN1, ZNF143, ZNF217, ZNF24, ZNF263, ZNF274, ZNF384, ZNF592, ZNF639, ZNF740

Column: mmc4.xlsx-Kinase_Act_Viral_Infection-Kinase
Caption: the regulation of their known substrates (Ochoa et al., 2016; Hernandez-Armenta et al., 2017; **Table S4**)  Table S4 Predicted Kinase Activities, Related to Figure 4Full results of predicted kinase activities for each time point post infection with SARS-CoV-2 (Kinase Act. Viral Infection tab) and N protein overexpression (Kinase Act. N Overexpression tab). Kinase activities are inferred as a -log10(p value) of Z-test from the comparison of fold changes in phosphosite measurements of the known substrates against the overall distribution of fold changes across the sample. Kinase activities possessing any absolute value change greater than 1.5 are indicated. Column descriptions are indicated in the final tab
Genes (97): AKT1, AKT2, AKT3, ATM, ATR, AURKA, AURKB, BRAF, CAMK1, CAMK2A, CAMK2B, CAMK2G, CDC7, CDK1, CDK2, CDK4, CDK5, CDK6, CDK7, CDK9, CHEK1, CSNK2A1, CSNK2A2, DYRK1A, DYRK2, EEF2K, EIF2AK2, GSK3A, GSK3B, ILK, INSR, JAK2, KSR1, LATS1, LATS2, MAP2K1, MAP2K2, MAP2K3, MAP2K6, MAP3K14, MAP3K8, MAPK1, MAPK10, MAPK12, MAPK13, MAPK14, MAPK3, MAPK7, MAPK8, MAPK9, MAPKAPK2, MAPKAPK3, MAPKAPK5, MARK2, MELK, MTOR, NLK, NUAK1, PAK1, PAK2, PAK4, PIK3CA, PIM1, PIM2, PLK1, PRKAA1, PRKAA2, PRKACA, PRKACG, PRKCA, PRKCB, PRKCD, PRKCE, PRKCG, PRKCI, PRKCQ, PRKCZ, PRKD1, PRKDC, PRKG1, PRKG2, PTK2B, RAF1, RET, ROCK1, RPS6KA1, RPS6KA3, RPS6KA5, RPS6KB1, RPS6KB2, SGK1, SGK3, SRC, STK3, STK38, STK39, UHMK1

Column: mmc4.xlsx-Kinase_Act_N_Overexpression-Kinase
Genes (85): AKT1, AKT2, AKT3, ATM, ATR, AURKA, BRAF, CAMK1, CAMK2A, CAMK2B, CAMK2G, CAMK4, CDC7, CDK1, CDK2, CDK4, CDK5, CDK6, CDK9, CHEK1, CHEK2, CSNK2A1, CSNK2A2, DYRK1A, DYRK2, EIF2AK2, GSK3A, GSK3B, INSR, LATS1, LATS2, MAP2K3, MAP2K6, MAPK1, MAPK10, MAPK12, MAPK13, MAPK14, MAPK3, MAPK7, MAPK8, MAPK9, MAPKAPK2, MAPKAPK3, MAPKAPK5, MARK2, MELK, MTOR, NLK, NUAK1, PAK1, PAK2, PAK4, PIM1, PIM2, PIM3, PLK1, PRKAA1, PRKAA2, PRKACA, PRKACB, PRKACG, PRKCA, PRKCB, PRKCD, PRKCE, PRKCI, PRKCZ, PRKD1, PRKDC, PRKG1, PRKG2, PTK2B, RAF1, ROCK1, RPS6KA1, RPS6KA3, RPS6KA5, RPS6KB1, RPS6KB2, SGK1, SRC, STK38, TTK, UHMK1

Column: mmc5.xlsx-Cell_Cycle-Gene_Symbol
Caption: functional scores (Ochoa et al., 2020) that are linked to regulation of protein activities (**Table S5**)  Table S5 Prioritized Phosphorylation Site Review, Related to Figure 7 and Table S8Significantly regulated phosphorylation sites upon SARS-CoV-2 infection prioritized as either annotated within the PhosphoSitePlus database or possessing a high functional score (> = 0.75) (Ochoa et al. 2020). Includes literature context for prioritized phosphorylation sites, including their known functions and proposed relevance to SARS-CoV-2 pathogenesis. Phosphorylation sites are partitioned into eight biological contexts
Genes (16): CDC20, CDC6, CDCA7, CDK2, CDKN1A, FBXL20, NDE1, NPM1, PLK1, PSMD11, RBL1, RBL2, SKP1, TPX2, ZC3HC1, ZFP36L1

Column: mmc5.xlsx-Chromatin_Transcriptional_Reg-Gene_Symbol
Genes (23): ATAD2, CDYL, ELF4, FOXK1, HDAC2, HDAC4, HJURP, HMGA1, HMGN1, HSP90AB1, MEF2A, MLLT1, NELFE, RCC1, RRN3, SAP30, STAT3, SUV39H2, SUZ12, TOP2A, UBXN7, USP15, ZMYM2

Column: mmc5.xlsx-DNA_Damage_Response-Gene_Symbol
Genes (8): H2AX, HSF1, NBN, NUCKS1, RAD18, RECQL4, TP53, XPC

Column: mmc5.xlsx-Filament_Network_Organization-Gene_Symbol
Genes (25): ABI1, CLDN2, CLIP1, DBNL, DPYSL2, EMD, FLNA, ITPRID2, KIF11, KLC2, LMNA, LMNB1, LMNB2, MAPRE3, MASTL, MYH10, MYH9, NOLC1, NUMA1, OXSR1, PAK2, SEPTIN2, STMN1, TAGLN2, VIM

Column: mmc5.xlsx-Growth_Signaling-Gene_Symbol
Genes (44): AKT1S1, ANXA2, ARHGAP31, BCL10, BRAF, CAD, CBY1, CTNNA1, EPS15L1, GEM, GFPT1, GSK3A, GSK3B, MAP2K3, MAP3K2, MAPK1, MAPK9, MTMR1, NEDD4L, PBK, PDCD4, PDCD5, PEA15, PFKFB2, PGRMC1, PKM, PLCB3, PRKACA, PRKACB, PRKACG, PRKAR2B, PRKDC, PTPN1, RAF1, RPS6KA1, RPS6KA3, RPS6KB1, RRAS2, STK24, STK25, TBC1D4, TSC2, UHRF1, YAP1

Column: mmc5.xlsx-RNA_Processing_and_Translation-Gene_Symbol
Genes (21): CARHSP1, EDC3, EEF2, EIF4B, EIF4G3, HNRNPA1, HNRNPH1, HSPB1, KHSRP, NCBP1, NONO, PCBP1, PRP4K, RANBP2, RBM7, RPL22L1, SNRPC, SRSF1, SRSF10, SSB, TRA2B

Column: mmc1.xlsx-PhosphoDataFull-Gene_Name
Caption: partitioned and analyzed for changes in global protein abundance or phosphorylation (data available in **Table S1**)  Table S1 Phosphorylation and Abundance Data, Related to Figure 1Contains proteomic data of Vero E6 cells upon SARS-CoV-2 infection. Find the full list of unfiltered phosphorylation sites occurring upon SARS-CoV-2 infection (PhosphoDataFull tab), full list of protein abundance measurements (AbundanceDataFull tab), and filtered list of all detected phosphorylation sites collapsed into single-site measurements (PhosphoDataFiltered tab). Lastly, find the full list of unfiltered phosphorylation sites upon N protein overexpression in Vero E6 cells (PhosphoNOverexpressionFull tab). Column descriptions are indicated in the final tab
Genes (1939): AAAS, AAGAB, AAK1, AATF, ABCB1, ABCC3, ABCC4, ABCC5, ABCF1, ABI1, ABI2, ABL1, ABL2, ABLIM1, ABLIM3, ABR, ABTB2, ACACA, ACAP2, ACAT1, ACIN1, ACLY, ACSS2, ACTB, ACTL6A, ACTN1, ACTR8, ADAR, ADCY6, ADD1, ADD3, ADGRG6, ADGRL2, ADISSP, ADRM1, ADSS1, ADSS2, AEBP2, AFAP1, AFAP1L1, AFDN, AFF4, AGFG1, AHCTF1, AHNAK, AHSG, AIFM1, AJUBA, AKAP1, AKAP10, AKAP11, AKAP12, AKAP13, AKR1B1, AKR1B10, AKR7L, AKT1, AKT1S1, AKTIP, ALB, ALDH1A1, ALDOA, ALKBH5, ALOX12, ALPK2, ALPL, ALYREF, AMBRA1, AMOTL2, AMPD2, ANAPC1, ANK1, ANK2, ANKIB1, ANKLE2, ANKRD39, ANKRD50, ANKRD54, ANLN, ANP32B, ANP32D, ANXA1, ANXA2, ANXA4, AP2M1, AP3D1, APBB2, APC, APEH, API5, APPL1, ARAF, ARFGAP1, ARFGAP2, ARFGAP3, ARFGEF1, ARFGEF2, ARGLU1, ARHGAP1, ARHGAP21, ARHGAP23, ARHGAP29, ARHGAP31, ARHGAP32, ARHGAP39, ARHGAP5, ARHGAP6, ARHGEF11, ARHGEF12, ARHGEF17, ARHGEF18, ARHGEF2, ARHGEF28, ARHGEF39, ARHGEF40, ARHGEF5, ARHGEF7, ARID1A, ARID1B, ARID5B, ARK2N, ARL3, ARL6IP6, ARMC10, ARMCX4, ARNT, ARPC5L, ARPP19, ARRB1, ASAP1, ATAD2, ATF7IP, ATG2B, ATG9A, ATL1, ATL3, ATN1, ATP13A1, ATP13A3, ATP2A2, ATP2B1, ATRIP, ATRX, ATXN1, ATXN2, ATXN2L, AUTS2, BABAM1, BACC1, BAD, BAG2, BAG3, BAG4, BAIAP2, BAIAP2L1, BAZ1A, BAZ1B, BAZ2A, BBX, BCAS3, BCKDHA, BCKDK, BCL10, BCL2L12, BCL2L13, BCL9L, BCLAF1, BCLAF3, BCOR, BCORL1, BET1, BICC1, BICD2, BIN1, BIRC6, BIVM, BLMH, BLOC1S3, BLTP3A, BLVRA, BMPR2, BMS1, BNIP3L, BOD1L1, BOP1, BPTF, BRAF, BRD1, BRD2, BRD3, BRD4, BRIP1, BRPF1, BRWD1, BTF3, BUB1, BUD13, BYSL, BZW1, C1orf174, C1orf52, C2CD2L, C2CD3, C2CD4C, C2CD5, C9orf78, CAD, CAMK2G, CAMSAP1, CAMSAP2, CAMSAP3, CAP1, CARHSP1, CARMIL1, CARS1, CAV1, CBARP, CBFB, CBLB, CBX3, CBX5, CBX8, CBY1, CC2D1B, CCAR2, CCDC12, CCDC149, CCDC6, CCDC61, CCDC8, CCDC86, CCDC88A, CCDC9, CCNH, CCNK, CCNL1, CCNL2, CCNY, CCNYL1, CCT2, CCT4, CCZ1, CCZ1B, CD2AP, CD2BP2, CDC20, CDC23, CDC26, CDC37, CDC42BPB, CDC42EP3, CDC42SE1, CDC42SE2, CDC6, CDCA2, CDCA7, CDCA7L, CDH6, CDK1, CDK11A, CDK11B, CDK12, CDK13, CDK14, CDK16, CDK17, CDK18, CDK2, CDK5RAP2, CDK7, CDKL5, CDKN1A, CDR2, CDR2L, CDYL, CEBPZ, CELF1, CENPA, CENPF, CEP112, CEP135, CEP152, CEP170, CEP170B, CEP250, CEP43, CEP68, CFDP1, CGNL1, CHAF1A, CHAF1B, CHAMP1, CHCHD3, CHD1, CHD3, CHD4, CHD9, CHERP, CHMP2B, CHMP3, CHORDC1, CHTOP, CIAPIN1, CIC, CISD3, CIT, CLASP1, CLASP2, CLASRP, CLCC1, CLDN12, CLDN2, CLINT1, CLIP1, CLIP2, CLIP4, CLK3, CLSPN, CLTA, CLTC, CNKSR3, CNNM3, CNOT12, CNOT2, CNOT4, COASY, COBLL1, COIL, COL15A1, COMT, COPA, CPD, CPSF2, CPSF3, CPSF6, CPSF7, CREB1, CRIP2, CRK, CRKL, CROCC, CRTC1, CRTC3, CRYBG1, CSDC2, CSDE1, CSNK1D, CSRP1, CTCF, CTDP1, CTNNA1, CTNNAL1, CTNNB1, CTNND1, CTPS1, CTR9, CTSL, CTTN, CUL4B, CWC22, CWC25, CXADR, CYB5B, CYBRD1, CYFIP1, CYS1, CYTH2, DAAM2, DAPK3, DARS1, DBN1, DBNL, DCAF1, DCAF12, DCAF15, DCAF6, DCBLD1, DCBLD2, DCDC2, DCLK1, DCP1A, DCP1B, DCTN2, DDA1, DDB2, DDI2, DDX10, DDX17, DDX18, DDX23, DDX24, DDX39A, DDX39B, DDX41, DDX42, DDX5, DDX54, DDX55, DENND2B, DENND4A, DENND4C, DENND5A, DEPDC1B, DEPDC5, DESI1, DFFA, DGCR8, DGKQ, DHX16, DHX8, DIDO1, DIP2B, DKC1, DLG5, DMTN, DMWD, DNAJC1, DNAJC17, DNAJC19, DNAJC5, DNM1L, DNMT1, DNTTIP1, DNTTIP2, DOCK2, DOCK5, DOCK7, DOCK9, DONSON, DOT1L, DPF2, DPP9, DPYSL2, DPYSL3, DPYSL5, DROSHA, DSN1, DST, DTL, DTNB, DTWD2, DTX2, DVL3, DYNC1I2, DYNC1LI1, DYNC1LI2, DYRK1A, EAF2, EAPP, EBAG9, ECPAS, ECT2, EDC3, EDC4, EEF1D, EEF1G, EEF2, EEF2K, EEPD1, EFHD2, EFNB1, EFR3A, EGFR, EHD4, EHMT2, EI24, EIF2A, EIF2AK4, EIF3A, EIF3B, EIF3C, EIF3CL, EIF3F, EIF4B, EIF4E, EIF4ENIF1, EIF4G1, EIF4G2, EIF4G3, EIF5, EIF5B, ELAC2, ELAVL1, ELF1, ELF3, ELF4, ELFN2, ELOA, EMD, EML1, EML4, EMSY, ENO1, ENSA, EP400, EPB41L1, EPB41L2, EPB41L3, EPB41L5, EPHA2, EPHB2, EPN1, EPN2, EPS15L1, EPS8, ERBIN, ERC1, ERCC5, ERF, ERRFI1, ESCO2, ESF1, ESS2, ESYT1, ESYT2, ETV3, ETV6, EVA1A, EXOC2, EXOC7, EXOC8, EXOSC2, EXOSC5, EZH2, EZR, FAM110A, FAM117A, FAM117B, FAM135A, FAM53A, FAM53B, FAM53C, FAM76B, FANCA, FARP1, FASN, FBL, FBRS, FBXL20, FBXO10, FBXO28, FBXO42, FBXO46, FCHO2, FDX1, FGD6, FH, FHIP1B, FHOD1, FILIP1L, FIP1L1, FKBP15, FKBP5, FLCN, FLII, FLNA, FLNB, FLNC, FLRT3, FLVCR1, FMNL2, FMNL3, FNBP1, FNBP1L, FNBP4, FNDC3B, FOSL2, FOXK1, FRA10AC1, FRMD4A, FRMD4B, FRMD6, FRMD8, FRYL, FSAF1, FUBP1, FXR1, FXR2, G3BP1, G3BP2, GAB1, GABARAPL2, GAPDH, GAPVD1, GARS1, GAS2L1, GATAD2B, GBF1, GCFC2, GDI2, GEM, GFAP, GFPT1, GIGYF1, GIGYF2, GIT1, GIT2, GKAP1, GLCCI1, GMPR2, GMPS, GNAS, GNL1, GNL2, GNL3L, GOLGA4, GOLGB1, GPATCH2L, GPATCH8, GPC4, GPI, GPKOW, GPRASP2, GPRIN1, GPS1, GPSM1, GRB10, GRB7, GREM1, GRIP1, GRSF1, GSK3A, GSK3B, GTF2F2, GTF2I, GTF3C1, GTF3C2, GTF3C4, GTPBP1, GTPBP4, H1-10, H1-2, H1-3, H1-4, H1-5, H2AC18, H2AX, H2BC11, H2BC18, H3C15, H4C1, HABP4, HACE1, HAPSTR1, HARS2, HAT1, HAUS6, HAVCR1, HCFC1, HDAC1, HDAC2, HDAC4, HDAC5, HDAC7, HDGF, HDGFL2, HDLBP, HEATR6, HECTD1, HELLS, HERC1, HERC2, HERPUD2, HIRA, HIRIP3, HIVEP1, HIVEP2, HIVEP3, HJURP, HLTF, HMBOX1, HMG20A, HMGA1, HMGN1, HMGXB4, HNF1B, HNRNPA1, HNRNPA2B1, HNRNPA3, HNRNPC, HNRNPH1, HNRNPH2, HNRNPK, HNRNPM, HNRNPR, HNRNPU, HNRNPUL1, HNRNPUL2, HOMER3, HPS5, HS1BP3, HSF1, HSP90AB1, HSPA9, HSPB1, HSPBP1, HSPD1, HSPH1, HTATSF1, HTT, HUWE1, IARS1, ICE1, ID2, IFI16, IFT43, IFT54, IGF2BP2, IGF2BP3, IGF2R, IKBKB, IL1A, IL6ST, ILF2, ILF3, ILK, IMMT, IMPDH2, INCENP, ING5, INO80, INO80B, INPP5E, INTS10, IQGAP1, IQSEC1, IREB2, IRF2BP1, IRF2BP2, IRF2BPL, IRS2, ISCU, ITGA3, ITGB1, ITPR3, ITPRID2, ITSN1, IVNS1ABP, IWS1, JCAD, JMJD1C, JPH1, JPT2, JUNB, KANK2, KANSL1, KAT5, KAT6A, KAT7, KATNA1, KBTBD11, KCTD3, KDM1A, KDM2A, KDM2B, KDM3B, KDM5C, KHDRBS1, KHSRP, KIAA0930, KIAA1143, KIAA1217, KIAA1671, KIDINS220, KIF11, KIF13A, KIF13B, KIF15, KIF18B, KIF1A, KIF1B, KIF1C, KIF21A, KIF23, KIF2C, KIF3B, KIF5B, KIFAP3, KIFC3, KLC1, KLC2, KLC3, KLC4, KMT2A, KMT2B, KMT2D, KNOP1, KPNA6, KRI1, KRIT1, KRT18, KSR1, KTN1, LACTB, LAD1, LAMTOR1, LAP3, LARP1, LARP1B, LARP4, LARP4B, LARP6, LARP7, LASP1, LAYN, LBR, LCE3D, LCE3E, LDHA, LEMD2, LEO1, LGALS1, LIG1, LIG3, LIMA1, LIMCH1, LIMK1, LIN37, LIPE, LLGL2, LMNA, LMNB1, LMNB2, LMO7, LNPK, LPAR1, LPIN1, LPP, LRCH3, LRCH4, LRFN1, LRFN4, LRRC47, LRRFIP1, LRRFIP2, LRWD1, LSM12, LSM14A, LSP1, LSR, LUC7L, LUC7L2, LUZP1, LYAR, LYST, LZTS2, MACF1, MACROH2A1, MAD1L1, MADD, MAF1, MAGED2, MAGI1, MAGI3, MAP1B, MAP1S, MAP2K2, MAP2K3, MAP2K4, MAP2K7, MAP3K1, MAP3K2, MAP3K7, MAP7D1, MAP7D3, MAPK1, MAPK14, MAPK3, MAPK9, MAPKAP1, MAPRE3, MAPT, MARCKS, MARCKSL1, MARF1, MARK2, MARK3, MARVELD2, MAST2, MASTL, MATR3, MAVS, MBD1, MBD4, MCM2, MCM3, MCM4, MCM6, MCM7, MCM9, MCMBP, MCRIP1, MDC1, MDH1, MDM4, MED1, MED13, MED14, MED19, MEF2A, MELK, MEPCE, MET, METTL1, MFAP1, MFF, MGA, MGMT, MIA3, MIB1, MIB2, MICAL1, MICAL3, MICALL1, MICALL2, MID1, MIDEAS, MIEF1, MIF, MIIP, MINDY3, MIOS, MITF, MKI67, MLF1, MLF2, MLLT1, MNAT1, MOB1B, MON2, MORC2, MPDZ, MPHOSPH10, MPHOSPH8, MPP7, MPRIP, MPST, MRE11, MRPS16, MRPS31, MSANTD2, MSH6, MSI1, MSL1, MSL2, MSL3, MSN, MTA1, MTA2, MTA3, MTCL1, MTDH, MTFR1L, MTG2, MTMR1, MTMR10, MTMR12, MTMR2, MTMR3, MTMR6, MTMR9, MTOR, MTRR, MTUS1, MUS81, MVB12A, MVB12B, MVP, MYBBP1A, MYC, MYCBP2, MYH10, MYH9, MYL12A, MYL12B, MYL9, MYLK, MYO18A, MYO1C, MYO9B, MYOF, MZT2A, MZT2B, N4BP1, NAA38, NAB2, NADK, NANS, NAP1L1, NAP1L4, NAPRT, NARS1, NAV1, NAV3, NBAS, NBN, NCAPD2, NCAPD3, NCAPG, NCAPH, NCAPH2, NCBP1, NCBP3, NCK1, NCKIPSD, NCOA1, NCOA2, NCOA3, NCOA5, NCOR1, NCOR2, NDC1, NDE1, NDRG1, NDRG2, NEDD4L, NEK1, NEK6, NEK7, NEK9, NELFA, NELFE, NEMF, NEO1, NF1, NFATC2IP, NFKB2, NGDN, NHERF1, NHS, NHSL3, NIBAN1, NIN, NIPBL, NKTR, NMD3, NME1, NME2, NMT1, NOL8, NOLC1, NONO, NOP14, NOP56, NOP58, NOPCHAP1, NPDC1, NPM1, NR2C2, NRF1, NSD1, NSD2, NSD3, NSFL1C, NSMCE2, NSMCE4A, NSRP1, NT5C2, NUCKS1, NUCLEOLIN, NUF2, NUFIP2, NUMA1, NUMB, NUMBL, NUP107, NUP153, NUP155, NUP188, NUP210, NUP214, NUP35, NUP93, NUP98, OCIAD1, OGFR, OPTN, ORC1, OSBP, OSBPL10, OSBPL11, OSBPL3, OSBPL6, OSTF1, OTUD4, OTUD5, OTUD7B, OXR1, OXSR1, PA2G4, PABIR1, PABIR2, PACRGL, PACS1, PACSIN3, PAK2, PAK4, PALLD, PALM3, PALS1, PAN3, PANK2, PAPOLG, PARD3, PARD3B, PARD6B, PARD6G, PARG, PARP10, PARP4, PARVA, PATJ, PATL1, PAWR, PAXBP1, PAXX, PBK, PBRM1, PCBD1, PCBP1, PCBP2, PCF11, PCM1, PCNA, PCYT1B, PDCD11, PDCD4, PDCD5, PDCL, PDCL3, PDE1C, PDE8A, PDHA2, PDLIM2, PDLIM4, PDLIM7, PDPK1, PDS5A, PDS5B, PDXDC1, PDZD8, PEA15, PEAK1, PEPD, PEX1, PEX14, PFAS, PFKFB2, PFKL, PFKM, PFKP, PGAM5, PGLS, PGRMC1, PHACTR1, PHACTR2, PHACTR4, PHC3, PHETA1, PHF11, PHF2, PHF3, PHF6, PHF8, PHIP, PHKA1, PHLDB1, PHLDB2, PHLPP2, PHPT1, PHRF1, PHYHIPL, PI4K2A, PI4K2B, PI4KA, PID1, PIEZO1, PIH1D1, PIK3CD, PIK3R4, PIKFYVE, PITPNB, PITPNM1, PKD2, PKM, PKMYT1, PKN1, PKN2, PKP2, PKP4, PLCB3, PLCD3, PLEC, PLEKHA2, PLEKHA5, PLEKHA7, PLEKHF2, PLEKHG2, PLEKHG3, PLEKHG4, PLEKHH2, PLEKHM3, PLEKHO1, PLK1, PLXDC2, PML, PMS2, PNISR, PNN, PNPLA2, PNPLA6, POGZ, POLA1, POLA2, POLDIP2, POLDIP3, POLR1F, POLR1G, POLR2A, POLR3E, POM121, POM121C, POP1, POU2F1, PPA2, PPFIA1, PPFIA3, PPFIBP1, PPHLN1, PPIA, PPIG, PPIL4, PPIP5K1, PPM1B, PPM1H, PPME1, PPP1CB, PPP1R10, PPP1R11, PPP1R12A, PPP1R12C, PPP1R14A, PPP1R14B, PPP1R18, PPP1R35, PPP1R3D, PPP1R3F, PPP1R9A, PPP2R5A, PPP2R5D, PPP6R3, PRC1, PRCC, PRDM2, PRICKLE1, PRICKLE2, PRKAA2, PRKAB1, PRKACA, PRKACB, PRKACG, PRKAR2A, PRKAR2B, PRKCA, PRKCD, PRKD2, PRKD3, PRKDC, PROSER2, PRP4K, PRPF31, PRPF38B, PRPF40A, PRPF40B, PRPF6, PRPSAP1, PRR12, PRR14, PRR14L, PRR35, PRR5, PRRC2B, PRRT3, PSD3, PSIP1, PSMA3, PSMA5, PSMB5, PSMD11, PSMD2, PSME3, PSMF1, PTBP1, PTBP3, PTDSS1, PTDSS2, PTGFRN, PTK2, PTK7, PTPN1, PTPN11, PTPN12, PTPN13, PTPN14, PTPN21, PTPN3, PTPRK, PTPRU, PUM1, PUM2, PUS1, PXN, PYGL, PYGO2, R3HDM1, RAB11FIP1, RAB11FIP2, RAB11FIP5, RAB18, RAB3IP, RABGAP1, RABGEF1, RACGAP1, RACK1, RAD18, RAD50, RAD54L2, RAF1, RAI14, RALGAPA1, RALGAPA2, RALGAPB, RALGPS2, RALY, RAN, RANBP1, RANBP10, RANBP2, RANBP3, RAPGEF1, RAPGEF2, RAPH1, RASA3, RASAL2, RASL11A, RASSF1, RASSF8, RAVER1, RB1, RB1CC1, RBBP6, RBBP7, RBL1, RBL2, RBM10, RBM12B, RBM15, RBM15B, RBM17, RBM25, RBM26, RBM34, RBM39, RBM4B, RBM7, RBM8A, RBMS1, RBMX2, RCAN1, RCC1, RCC2, RECQL4, REEP3, REEP4, RELCH, REPS1, RERE, RETREG2, RETREG3, RFC1, RFFL, RFX7, RGL2, RGL3, RGS10, RGS3, RHBDF2, RHPN2, RICTOR, RIF1, RILP, RIMS2, RIN1, RING1, RIOK1, RIPK2, RIPOR1, RIPOR3, RLIM, RMDN3, RNASEH1, RNASEH2A, RNF135, RNF169, RNF2, RNF213, RNF216, RNF34, RNH1, RNPC3, RNPS1, ROBO2, ROCK2, RPA1, RPL13, RPL18A, RPL22L1, RPL24, RPL28, RPL29, RPL4, RPL5, RPLP1, RPLP2, RPRD1B, RPRD2, RPS10, RPS16, RPS17, RPS20, RPS28, RPS3, RPS3A, RPS6KA1, RPS6KA3, RPS6KB1, RPS6KC1, RPS7, RPS8, RPTOR, RRAS2, RRBP1, RREB1, RRM2, RRN3, RRP1, RRP1B, RRP7A, RRP8, RRP9, RSBN1, RSF1, RSL1D1, RSRC1, RSRC2, RUBCN, RUNX1, RUNX1T1, RUSC2, SAC3D1, SACK1D, SACK1G, SACK1H, SACS, SAE1, SAFB, SAFB2, SAMD4A, SAMHD1, SAP130, SAP30, SAP30BP, SAP30L, SAV1, SBF1, SBF2, SCAF1, SCAF11, SCAF8, SCAMP3, SCARF2, SCFD1, SCML1, SCML2, SCRIB, SCRN2, SCYL3, SEC16A, SEC22B, SEC31A, SEC61B, SEMA6A, SENP3, SEPTIN10, SEPTIN2, SEPTIN7, SEPTIN8, SEPTIN9, SERBP1, SETD1A, SETD2, SETDB1, SF1, SF3B1, SF3B2, SFSWAP, SGPP1, SGTA, SGTB, SH2D4A, SH2D5, SH3BP1, SH3BP4, SH3BP5L, SH3D19, SH3GL1, SH3KBP1, SH3RF1, SHMT2, SHROOM2, SIK1, SIK3, SIN3A, SIPA1, SIPA1L2, SIPA1L3, SIRT1, SKP1, SLAIN2, SLC12A7, SLC16A1, SLC18A3, SLC20A1, SLC20A2, SLC25A46, SLC26A6, SLC35B2, SLC35H1, SLC39A7, SLC4A10, SLC4A1AP, SLC4A2, SLC4A4, SLC4A7, SLC7A6OS, SLC9A1, SLCO4A1, SLIRP, SLK, SLTM, SMAP2, SMARCA1, SMARCA4, SMARCA5, SMARCAD1, SMARCC1, SMARCC2, SMC4, SMG6, SMG8, SMG9, SMPD4, SMTN, SMTNL2, SNAP23, SNAPIN, SND1, SNIP1, SNRK, SNRNP27, SNRPC, SNTB1, SNTB2, SNW1, SNX2, SNX27, SNX3, SOBP, SON, SORBS1, SORBS3, SORT1, SOWAHC, SP100, SP3, SPAG9, SPATA13, SPECC1L, SPEG, SPEN, SPHK2, SPICE1, SPINDOC, SPIRE1, SPIRE2, SPNS2, SPP1, SPTAN1, SPTBN1, SQSTM1, SRBD1, SRCAP, SRF, SRFBP1, SRGAP1, SRGAP2, SRGAP2B, SRGAP2C, SRP14, SRPK2, SRRM1, SRRM2, SRRT, SRSF1, SRSF10, SRSF11, SRSF12, SRSF2, SRSF3, SRSF6, SRSF7, SRSF9, SSB, SSH2, SSR3, SSRP1, SSU72, STAG2, STARD13, STAT1, STAT3, STIM1, STIM2, STK10, STK11IP, STK17A, STK24, STK25, STK3, STK39, STK4, STMN1, STOML2, STRIP1, STRN4, STT3B, STUB1, STX4, STX7, SUB1, SUDS3, SUGP1, SUN2, SUPT5H, SUPT6H, SURF2, SURF6, SUV39H1, SUV39H2, SUZ12, SVIL, SYAP1, SYDE2, SYMPK, SYNC, SYNE1, SYNE2, SYNGR2, SYNJ2, SYNM, SYNPO, SYNRG, SYTL4, SZRD1, TAB2, TAF12, TAF2, TAF7, TAGLN2, TANC1, TARS1, TASOR, TASOR2, TBC1D1, TBC1D10B, TBC1D14, TBC1D15, TBC1D2, TBC1D22B, TBC1D4, TBC1D5, TBC1D9B, TBL1X, TCF20, TCOF1, TCP11L1, TEPSIN, TERF2, TERF2IP, TFAP4, TFPT, TGS1, THOC2, THOC5, THRAP3, THSD1, THUMPD1, TICRR, TIMELESS, TIMM8A, TJAP1, TJP1, TJP2, TKT, TLN1, TMCC3, TMEM131, TMEM184B, TMEM40, TMPO, TMX1, TNFAIP1, TNFAIP3, TNFRSF10B, TNRC6C, TNS1, TNS2, TNS3, TOB2, TOM1, TOM1L1, TOMM34, TOMM70, TONSL, TOP2A, TOP2B, TOPORS, TOR1AIP1, TP53, TP53BP1, TP53BP2, TP53I11, TPD52L2, TPR, TPX2, TRA2A, TRA2B, TRAFD1, TRAPPC10, TRAPPC14, TRIM11, TRIM24, TRIM25, TRIM28, TRIM33, TRIM47, TRIM5, TRIO, TRIP10, TRIP12, TRMT112, TRMT1L, TRPS1, TRRAP, TSC1, TSC2, TSC22D4, TSNAX, TSSC4, TTC28, TTC7A, TTN, TUBA1B, TUBB4B, TUBGCP5, TUSC2, TXNL1, U2AF2, U2SURP, UBA1, UBAC1, UBAP2L, UBE2J1, UBE2O, UBE4B, UBR4, UBR5, UBTF, UBXN7, UCHL3, UCK2, UCKL1, UFD1, UHRF1, ULK1, UNC13B, UNK, UPF1, UPP1, UQCRC1, URI1, USB1, USF1, USO1, USP10, USP11, USP14, USP15, USP16, USP20, USP22, USP24, USP28, USP32, USP36, USP39, USP47, USP5, USP6, USP8, USP9X, USP9Y, UTP11, UTP20, UTRN, UVRAG, VAMP4, VAPB, VASH2, VASP, VAT1, VCL, VCP, VCPIP1, VDAC1, VDAC2, VGF, VIM, VIRMA, VPS13B, VPS13D, VPS26A, VPS26B, VPS35, VRK3, WAC, WASHC2A, WASHC2C, WBP11, WDCP, WDFY3, WDHD1, WDR11, WDR13, WDR20, WDR26, WDR37, WDR43, WDR44, WDR46, WDR47, WDR55, WDR59, WDR7, WDR70, WDR77, WDR91, WFS1, WIPF2, WIZ, WTIP, WWC1, WWC2, WWC3, WWTR1, XPC, XPO4, XRCC6, XRN2, YAF2, YAP1, YEATS2, YLPM1, YRDC, YTHDC1, ZBTB21, ZBTB7A, ZBTB9, ZC3H13, ZC3H14, ZC3H18, ZC3H4, ZC3HAV1, ZC3HAV1L, ZC3HC1, ZCCHC2, ZCCHC8, ZDHHC23, ZDHHC5, ZEB1, ZFAND3, ZFAND5, ZFC3H1, ZFP36L1, ZFP91, ZFR, ZFYVE19, ZHX3, ZMYM2, ZMYM3, ZMYM4, ZMYND8, ZNF106, ZNF22, ZNF276, ZNF316, ZNF318, ZNF395, ZNF444, ZNF512B, ZNF574, ZNF609, ZNF622, ZNF638, ZNF644, ZNF655, ZNF668, ZNF672, ZNF687, ZNF830, ZNHIT2, ZNRF2, ZPR1, ZSCAN18, ZSCAN29, ZSWIM8, ZYX, ZZEF1, ZZZ3
